Source: Rummagene, which extracts columns of genes from supplementary tables. Genes are given as human symbols even where the study used another organism, and not in the table's order.

Genes (1978): AACS AAMP AARS1 ABCA1 ABCC2 ABCF1 ABCF3 ABCG1 ABHD2 ABI3 ABLIM1 ABTB2 ABTB3 ACAD9 ACBD3 ACE ACER2 ACO2 ACSL1 ACTG1 ACTN1 ACTR10 ACTR1B ACTR6 ACVR1C ADA ADAM19 ADAMTS10 ADAMTS14 ADAP1 ADCY1 ADH5 ADI1 ADIPOR1 ADNP ADNP2 ADORA2A ADPRH ADPRS ADRB2 ADSS1 ADSS2 AFG3L2 AGPAT5 AHCTF1 AIRIM AK5 AKAP1 AKAP10 AKR1B1 AKR1C3 AKT2 ALAD ALDOA ALG9 ALKBH1 ALOX5AP AMBRA1 AMFR AMPD2 AMPD3 ANGEL2 ANK3 ANKFY1 ANKHD1 ANKK1 ANKRA2 ANKRD11 ANKRD13C ANKRD17 ANKRD35 ANKRD37 ANKRD55 ANP32A ANXA3 AP3D1 AP3M1 APBA2 APBB1 APBB3 APEX1 APEX2 APOL3 APPL2 AQP1 AQP3 ARAF ARAP2 AREG ARF1 ARF6 ARFGAP3 ARFGEF1 ARFIP2 ARHGAP12 ARHGAP4 ARHGEF2 ARHGEF4 ARHGEF7 ARID1A ARID5A ARIH2 ARL2BP ARL3 ARL6 ARL6IP1 ARMCX2 ARMH1 ARPC2 ARRDC2 ARRDC4 ARRDC5 ARSI ASAP1 ASB1 ASB6 ASF1A ASTE1 ASXL1 ATAD2B ATAD3C ATG9A ATMIN ATP10B ATP1A1 ATP1A4 ATP1B1 ATP2B1 ATP6V1E1 ATP8A2 ATXN2L AUTS2 AXIN1 B3GALT1 B3GALT6 B4GALT1 B4GALT4 B4GALT7 BAALC BACH2 BAHD1 BAIAP3 BAMBI BASP1 BAZ2A BBC3 BBS2 BCAM BCAS1 BCAS4 BCCIP BCDIN3D BCL10 BCL2L11 BCL3 BCL6 BCOR BDH2 BEST4 BET1 BEX1 BEX2 BEX4 BHLHE40 BIRC3 BLMH BLOC1S2 BMERB1 BMI1 BMP3 BMP8B BNIP3L BOK BPI BPTF BRD8 BRD9 BRI3 BSDC1 BTAF1 BTBD10 BTBD18 BTBD6 BTF3 BTF3L4 BTG1 BTLA BUD13 BYSL C11orf21 C11orf24 C11orf58 C14orf119 C18orf21 C19orf53 C19orf73 C1QTNF12 C1orf162 C1orf216 C1orf35 C1orf54 C4BPB C8orf33 C9orf78 CABIN1 CABLES1 CACNA1I CACNA2D2 CADM1 CALHM6 CALM1 CALML6 CAMK1D CAMK2N1 CAMLG CAMP CAND2 CAP1 CAPN7 CAPS CARD6 CASC3 CASKIN1 CASP3 CASP9 CCDC102A CCDC28A CCDC39 CCDC43 CCDC47 CCDC71 CCDC88A CCDC97 CCL4 CCL5 CCL7 CCM2 CCND2 CCNI CCNT1 CCNY CCNYL1 CCPG1 CCR10 CCR2 CCR5 CCR7 CCR9 CCT2 CCT3 CCT4 CD101 CD2 CD200 CD274 CD28 CD300A CD38 CD40LG CD48 CD59 CD6 CD7 CD81 CD83 CDC34 CDC37L1 CDC42EP3 CDC42EP5 CDH24 CDKL5 CDKN1A CDKN2C CDR2 CDYL2 CEACAM6 CEACAM8 CEBPB CEBPG CEMIP2 CEMP1 CENPP CEP68 CEP72 CES2 CFP CGGBP1 CHAT CHCHD2 CHD1 CHD2 CHD7 CHDH CHERP CHI3L2 CHKA CHMP1B CHMP4B CHMP7 CHN1 CHN2 CHPF2 CHST14 CHSY1 CHURC1 CIAO2B CIB1 CISH CKAP2 CKAP4 CLC CLCN4 CLEC18B CLEC2B CLEC2D CLIP4 CLK2 CLK4 CLN3 CLTA CLTC CMPK1 CMTM5 CMTM6 CNBD1 CNDP1 CNFN CNNM3 CNNM4 CNOT6L CNOT7 CNOT8 CNPY4 CNTLN COCH COL18A1 COL1A1 COL5A1 COL6A2 COL9A1 COMMD2 COMMD7 COMP COP1 COPS8 COQ6 COX6A2 COXFA4L3 CPAMD8 CPLX2 CPNE3 CPNE5 CPSF2 CPT2 CREBZF CREG2 CRELD1 CREM CRK CRLF3 CRTC1 CRTC2 CRTC3 CRY1 CSE1L CSNK1A1 CSNK1D CSNK2A2 CSRNP1 CST7 CSTF1 CSTF2 CSTF2T CTAG1A CTDP1 CTHRC1 CTNNAL1 CTR9 CTRL CTSF CTSG CTSS CTU2 CUL1 CUL4A CUL9 CUTC CXCR3 CXCR5 CXCR6 CXXC1 CXorf65 CYB5A CYB5B CYB5R3 CYP11B1 CYREN CYSLTR1 CYTH1 CYTH2 CYTH4 DAAM1 DACT1 DACT2 DAZAP1 DAZAP2 DBH DBNDD2 DCAF11 DCAF12 DCAF5 DCHS1 DCP1A DCTD DCTN6 DDB2 DDI2 DDOST DDR1 DDX1 DDX21 DDX23 DDX24 DDX27 DDX28 DDX47 DDX50 DDX54 DEF6 DEFA3 DEFA4 DENND3 DENND4A DENND5A DENR DEPDC5 DEPDC7 DEXI DGCR2 DGKD DHCR7 DHRS3 DHX15 DHX32 DHX36 DHX37 DHX38 DHX9 DIS3 DIS3L2 DKC1 DLD DLGAP3 DLL1 DMAP1 DNAJA2 DNAJA3 DNAJB1 DNAJB12 DNAJB5 DNAJC18 DNAJC6 DNAJC8 DND1 DNPEP DNTTIP1 DOK5 DPEP2 DPH2 DPM1 DPP4 DPPA3 DPYSL3 DSC1 DSE DTNB DTNBP1 DTX1 DTX3 DUSP11 DUSP16 DUSP2 DUSP5 DUSP8 DYNC1H1 DYNC1LI2 DYNLT3 DYRK4 E2F2 E2F3 E2F4 EAPP EARS2 EBNA1BP2 EBPL EDA EDAR EEF1AKMT2 EEF1D EEF2 EFCAB10 EFHC2 EFHD2 EFR3A EFTUD2 EGFL8 EGLN2 EHD4 EI24 EID3 EIF2B5 EIF3D EIF3F EIF3G EIF3J EIF4A1 EIF4G2 ELAC2 ELANE ELAVL1 ELK3 ELL ELMO2 EMD EMG1 EMILIN2 EML4 ENO2 ENPP2 ENTPD1 ENTR1 EOLA2 EP400 EPB41L2 EPB41L4A EPCAM EPHB4 EPN2 EPOP EPOR EPPK1 EPS8 ERC2 ERCC3 ERCC5 EREG ERLIN1 ERMN ESCO1 ESRP1 ETFA ETFDH ETS1 ETS2 ETV3 EVC EVC2 EXOC1 EXOSC10 EXPH5 F5 F8A1 FAH FAM107B FAM110A FAM153A FAM168B FAM169A FAM171A1 FAM174A FAM184A FAM193B FAM241A FAM32A FAM3C FAM89A FANK1 FARSB FASLG FBLN7 FBRSL1 FBXL3 FBXO11 FBXO21 FBXO31 FBXO33 FBXW2 FBXW4 FCRLB FEM1A FEN1 FEZF2 FGF3 FGF9 FGFBP3 FHIP1B FHIP2A FHIP2B FHIT FICD FKBP5 FKRP FMNL1 FN3KRP FNBP4 FNIP2 FOS FOSL2 FOXJ2 FOXJ3 FOXK1 FOXK2 FOXN3 FOXO1 FOXQ1 FRAT2 FTHL17 FUBP3 FURIN FUS FUT5 FYCO1 FYN FYRD1 FYTTD1 FZD6 FZD8 GABARAPL1 GADD45A GALNT12 GALR3 GAMT GAPVD1 GAR1 GBF1 GCA GCDH GCOM1 GEMIN4 GET1 GFI1 GGA1 GGA3 GGT6 GIMAP1 GIMAP5 GIMAP7 GIN1 GJB6 GKAP1 GLCCI1 GLI4 GLIPR1 GLOD4 GLTP GLUD2 GMCL1 GMEB1 GMEB2 GMIP GNA15 GNAI1 GNAS GNL1 GNL3 GNPDA1 GOLGA1 GOLGA6L1 GOLGA7 GOLGA8A GOLGB1 GOLIM4 GPA33 GPATCH3 GPATCH4 GPN1 GPR132 GPR150 GPR153 GPR157 GPR160 GPRASP1 GPRIN3 GPX1 GPX7 GRAMD1A GRAMD2B GRAP GRAP2 GRB10 GRB2 GRIN2C GRIN2D GRK5 GRK6 GRPEL2 GSK3A GSTM2 GSTM3 GTF2E1 GTF2F1 GTF2IRD2 GTF3C1 GTF3C5 GTPBP1 GTPBP10 GTPBP4 GTPBP6 GTSF1 GUK1 GZMA GZMM H2AX H3-3B H3C11 H3C15 HARS2 HAUS3 HBA2 HBB HBD HCN2 HCN4 HDAC7 HDAC9 HDGFL3 HEBP1 HECA HEG1 HERC1 HES1 HES4 HES7 HGD HIC2 HIF1A HINFP HIP1R HIPK1 HIPK2 HIPK3 HIRA HJURP HLA-B HLA-E HLF HMCN1 HMG20A HNRNPC HNRNPH2 HNRNPH3 HNRNPM HNRNPUL1 HOOK1 HOOK2 HOXA3 HPGDS HPS4 HPSE2 HS2ST1 HSBP1 HSBP1L1 HSD17B11 HSPA1A HSPA8 HTATSF1 HTT HYI IARS1 IDI1 IDI2 IFI44 IFI44L IFIH1 IFITM5 IFNAR1 IFNGR1 IFT57 IGF1R IGF2R IGLL1 IGSF22 IK IKZF2 IL10RB IL18RAP IL1R2 IL21R IL27RA IL2RB IL4I1 IL4R IL7 ILF3 ILRUN IMMT IMP4 IMPACT INO80 INPP5A INPP5K INSIG2 INTS5 INTS6 IPO4 IPO9 IPPK IQCN IRAK1 IRF1 IRF2BP1 IRF2BP2 ITGAE ITGAV ITK ITPR3 IVNS1ABP JAK1 JAM3 JMJD6 JMJD7 JUN JUNB JUND KAT2A KAT5 KBTBD11 KBTBD2 KCNG3 KCNH5 KCNQ1 KCNS3 KCTD10 KCTD2 KCTD20 KCTD3 KCTD5 KCTD8 KDELR2 KDM1A KDM2B KDM3A KDM5B KDM5C KDM6B KEAP1 KHNYN KIF14 KIF19 KIF21A KIF21B KIF22 KIF2A KIFAP3 KIT KLC3 KLF10 KLF16 KLF3 KLF5 KLF9 KLHDC10 KLHDC2 KLHDC7B KLHDC9 KLHL20 KLHL24 KLHL25 KLHL26 KLHL34 KLHL36 KLHL5 KLRB1 KLRG1 KNTC1 KPNA6 KRAS KRR1 KRT10 KRT2 KRT72 KRTAP4-1 KRTAP5-8 KTN1 LAGE3 LAIR1 LAMP1 LAMP3 LAPTM4A LAPTM4B LARS2 LAS1L LAYN LCE5A LCN2 LDHA LEMD2 LEO1 LEPROTL1 LGMN LHFPL3 LIG1 LIMD2 LIMS2 LIMS3 LINGO1 LMAN1 LMAN2 LMBR1L LMCD1 LONP1 LONP2 LONRF1 LOXL1 LPAR6 LRIG1 LRIG3 LRPAP1 LRRC70 LRRFIP1 LRRN3 LRWD1 LSM14B LSR LTA4H LTAP1 LTB LTBP3 LTF LUC7L2 LYN LYPD3 LYSMD1 LYSMD2 LYSMD3 LZTS1 MAB21L2 MACIR MACO1 MADD MAEA MAF MAFF MAFG MAFK MAGI1 MAN1A1 MAN1C1 MAN2A1 MAN2B1 MAN2C1 MANBA MANF MAP1LC3C MAP2K1 MAP2K3 MAP3K5 MAP4K4 MAP7D1 MAP9 MAPK14 MAPK7 MAPK8 MAPK8IP2 MAPKAPK2 MARF1 MAT2A MAT2B MATK MAX MCL1 MCM6 MCM7 MCTP2 MDC1 ME3 MECP2 MED1 MED10 MED12 MED13L MED23 MED28 MED29 MED31 MED4 MEPCE MESD METRNL METTL1 METTL6 METTL9 MEX3B MFAP1 MFHAS1 MFN2 MFNG MGAT1 MGRN1 MID2 MLF2 MLYCD MMAB MMD MMP9 MOAP1 MOCOS MON2 MORC2 MOV10 MPO MPP1 MPP2 MPP7 MR1 MRFAP1 MRFAP1L1 MRGPRF MRPL14 MRPL16 MRPL22 MRPL38 MRPL46 MRPL9 MRPS18A MRPS18B MRPS25 MRPS9 MRS2 MRTFA MRTO4 MSC MSL3 MSRB2 MTF1 MTMR14 MTMR3 MTOR MTR MTREX MUC7 MVD MX1 MXI1 MYBBP1A MYH3 MYH8 MYO15B MYO16 MYO1E MYO7A MYPOP N4BP3 NACC2 NAGK NANOG NARF NAT10 NAT9 NBPF1 NBPF14 NBPF15 NBPF3 NCOA1 NCOA2 NCOA3 NDRG1 NDST2 NDUFS3 NDUFV2 NEFM NEIL1 NELL2 NET1 NEURL4 NEUROG3 NFATC1 NFE2L1 NFE2L2 NFKB1 NFKB2 NFKBIA NFRKB NHSL3 NIBAN2 NINJ2 NKAP NKAPD1 NKX2-8 NKX3-1 NLGN2 NLRP1 NLRP3 NME4 NMNAT3 NOC3L NOG NOL9 NONO NOP16 NOP2 NOP53 NOSIP NOTCH2 NPAT NPC2 NR1H2 NR2C1 NR3C2 NR4A1 NR6A1 NRBP1 NRN1L NSMAF NSUN2 NT5E NUCKS1 NUDC NUDCD1 NUDT21 NUMA1 NUP107 NUP133 NUP214 NUP35 NUP50 NUP54 NUP62 NUP98 NXT1 OAS1 OASL OBSCN OCIAD1 OCIAD2 OCRL ODC1 OGFR OLFM4 OPA1 OPA3 OPTN ORAI1 ORAI2 ORM1 OSBP OSBPL8 OSR2 OTULINL OVGP1 OXNAD1 P2RY10 P2RY8 PACSIN2 PAEP PAFAH1B1 PAFAH2 PAG1 PAIP2 PAK2 PAOX PARM1 PARP10 PARP11 PARP6 PARVG PATL1 PATZ1 PBX4 PBXIP1 PCBP1 PCDH8 PCDHGC4 PCSK5 PCTP PDCD4 PDCD6IP PDE2A PDE6B PDE8B PDE9A PDGFB PDK3 PDPK1 PDSS1 PDXDC1 PDZD7 PELI2 PELI3 PER1 PER2 PFAS PFKFB3 PGAP1 PGRMC2 PHACTR4 PHB2 PHF1 PHF10 PHF8 PHLDB2 PHLDB3 PHOX2A PHRF1 PIAS1 PIAS2 PIGB PIGT PIGY PIK3C2B PIK3CD PIK3IP1 PIK3R4 PILRA PIM1 PIM3 PINK1 PIP4P1 PIP4P2 PIP5K1A PISD PITPNC1 PITRM1 PKN2 PKP2 PLAAT3 PLAC8 PLAG1 PLCL1 PLEKHA1 PLEKHA7 PLEKHB2 PLEKHF1 PLEKHG2 PLEKHM1 PLEKHM2 PLEKHO1 PLIN2 PLK3 PLRG1 PLSCR3 PLXDC1 PMAIP1 PMEPA1 PMM2 PMPCB PNMA1 PNO1 PNPLA4 PNRC2 POF1B POFUT2 POLA2 POLDIP3 POLE3 POLR2B POLR2K POLR3E POLR3F POM121 POMP PON2 POR POU2F2 POU6F1 PPAN PPFIBP1 PPP1R10 PPP1R16B PPP2CB PPP2R5C PPP3CA PPRC1 PPWD1 PRAP1 PRKAB1 PRKAR1A PRKAR2A PRKD3 PRMT2 PRMT5 PRMT6 PRNP PRPF31 PRPF4 PRPF40A PRPF6 PRPF8 PRR3 PRR5 PRR7 PRRT3 PSAP PSMB5 PSMC1 PSMC6 PSMD10 PSMD3 PSMD5 PSMD6 PSMD7 PSME1 PSME4 PTAR1 PTCD1 PTGER3 PTGES3 PTPRN2 PTPRO PTTG1IP PURA PUS1 PWP1 PWP2 PWWP2B PXN PYGO2 QRICH1 QRSL1 RAB11FIP4 RAB22A RAB30 RAB33A RAB34 RAB35 RAB43 RAB5C RAB7B RAB8B RAB9A RABEP1 RABGGTB RABIF RAD17 RADX RAET1E RAF1 RAI1 RALA RAMP1 RANBP1 RANBP2 RARA RARS1 RASA4 RASGEF1A RASGRP2 RASSF3 RAX2 RB1CC1 RBM12 RBM15B RBM23 RBM26 RBM3 RBM38 RBMX RBP2 RC3H2 RCHY1 RCOR2 REEP3 RELA RELB RELL1 REPIN1 RETREG1 RETREG2 REV1 RFT1 RFTN1 RFX2 RGPD1 RGPD5 RGS10 RGS13 RGS16 RHBDD2 RHEB RHOF RHOG RHOXF1 RIC3 RIC8A RIGI RILPL2 RIN3 RINT1 RIOX2 RIPK1 RIPK2 RIPOR1 RLIM RNASEH2C RNF103 RNF11 RNF114 RNF115 RNF126 RNF130 RNF144B RNF145 RNF146 RNF149 RNF185 RNF20 RNF220 RNF25 RNF40 RNF41 RNF7 RNH1 RNPS1 RPA1 RPAIN RPGR RPIA RPL27A RPP38 RPS3 RPS6KA2 RPS6KB1 RRAGA RRAGC RRAGD RRM1 RRP1 RRP8 RSF1 RSL1D1 RTKN2 RTL6 RTL8A RTRAF RUFY1 RUNDC1 RUNX2 RXRB RYBP SACK1F SAFB2 SAMM50 SAMSN1 SAP18 SAR1A SART1 SAT2 SATB1 SBF2 SCML1 SCRN1 SCYL2 SDCBP2 SDHA SDHAF2 SDHB SEC14L2 SEC16A SEC23B SEC62 SECISBP2 SEH1L SELENOT SENP2 SENP3 SERBP1 SERP1 SERPINB1 SERPINB6 SERPINB9 SERPINC1 SESN2 SESN3 SETD1B SETD2 SETD5 SETD6 SETDB1 SETX SF3A1 SF3B1 SF3B2 SFMBT2 SFXN1 SGSH SGTA SH2D1A SH3BP5 SH3BP5L SH3PXD2A SH3TC1 SHC1 SHF SHOC2 SIDT2 SIK1 SIK3 SIN3B SIPA1 SIRT1 SKAP2 SKI SKIL SKP2 SLA SLA2 SLAMF1 SLAMF7 SLBP SLC12A7 SLC16A3 SLC1A1 SLC22A23 SLC25A28 SLC25A4 SLC25A44 SLC26A11 SLC2A3 SLC30A5 SLC35A1 SLC36A4 SLC37A1 SLC39A13 SLC39A8 SLC3A1 SLC40A1 SLC41A3 SLC49A4 SLC5A2 SLC66A2 SLC6A11 SLC7A5 SLC7A6 SLC9A5 SLC9A8 SLCO3A1 SLCO4A1 SLFN11 SLU7 SMAD2 SMAD7 SMARCC2 SMC3 SMCHD1 SMN1 SMNDC1 SMPD1 SMURF2 SNAI3 SNAPC1 SNIP1 SNN SNRNP200 SNRNP70 SNRPA1 SNRPD3 SNTA1 SNTB1 SNX18 SNX9 SOAT1 SON SORCS3 SOS2 SOX1 SOX3 SPAG4 SPART SPEM2 SPG7 SPHK2 SPINK2 SPINT2 SPOCK2 SPON1 SQSTM1 SRCAP SREBF1 SREBF2 SRI SRP68 SRRD SRRM2 SRRT SS18 SSBP2 SSH3 SSR2 ST3GAL1 ST3GAL5 ST6GALNAC1 STAG2 STAG3 STARD3NL STARD4 STARD7 STAT3 STAT4 STAT5A STAT6 STAU1 STING1 STIP1 STK17A STK38 STMN1 STOM STRADA STRAP STT3A STX17 SUPT16H SUPT5H SUPV3L1 SURF6 SVIL SYAP1 SYF2 SYT4 SYTL2 SYTL3 TACC1 TACC3 TADA2B TAF1 TAF1A TAF1C TAF2 TAF4B TAF6 TAF9B TAFA2 TAFA3 TAMALIN TAP1 TARBP1 TARDBP TARS3 TATDN1 TAX1BP1 TBC1D10B TBC1D13 TBC1D14 TBC1D15 TBC1D20 TBC1D3F TBC1D4 TBCC TBCD TBL1X TBL1Y TBL2 TCAP TCEA3 TCEAL1 TCEAL5 TCEAL8 TCEANC TCERG1 TCF20 TCF7 TCP1 TCTN3 TDG TDRD7 TECR TEDDM1 TENT4B TENT5A TERF2 TES TEX2 TGFB1 TGFBR2 TGFBRAP1 TGIF1 TGIF2 TGM1 THAP11 THBS4 THOC3 THOP1 THYN1 TIAM2 TIGD5 TIMM13 TIMM22 TIMM44 TIMP1 TIPARP TJAP1 TJP2 TLE2 TLE3 TLNRD1 TLR1 TM2D2 TM2D3 TM6SF2 TM7SF2 TMBIM1 TMED1 TMED8 TMEM128 TMEM158 TMEM175 TMEM177 TMEM18 TMEM184B TMEM184C TMEM185A TMEM186 TMEM203 TMEM204 TMEM39A TMEM41B TMEM45B TMEM50A TMEM87A TMIGD2 TMT1A TNFAIP1 TNFRSF10D TNFRSF1B TNFRSF25 TNIP2 TNK2 TNKS TNKS2 TNPO1 TNRC18 TNRC6C TOE1 TOMM22 TOMM40 TOP1 TOP1MT TOP2B TOX2 TP53AIP1 TP53BP2 TP53INP2 TPD52 TPO TPP2 TPRG1L TRABD TRAF1 TRAF3 TRAF3IP3 TRAP1 TRAPPC10 TRIM26 TRIM33 TRIM39 TRIM56 TRIM62 TRIM8 TRMT5 TRMU TRNAU1AP TRPC4AP TRPS1 TSC22D1 TSEN2 TSFM TSG101 TSHZ1 TSKS TSN TSPAN10 TSPAN2 TSPAN3 TSPAN8 TSPYL5 TSTD2 TTC4 TTC9 TTF1 TTPAL TUBA3C TUBA3D TUBA4A TUBB2A TUBB3 TUBB6 TUBGCP2 TUBGCP5 TUFM TUSC2 TXNDC15 TXNDC17 TXNL4B TYW3 U2AF1 UAP1 UBAC2 UBASH3A UBE2B UBE2E3 UBE2N UBE2Q1 UBE2R2 UBE3A UBE4A UBIAD1 UBXN6 UCK1 UHMK1 ULK1 UNC119 UNC119B UNC13C UNC50 UNC5CL UNK UPF1 USP1 USP11 USP12 USP14 USP16 USP19 USP20 USP24 USP25 USP35 USP39 USP44 USP51 USP9X UTP3 UTP6 VAC14 VAMP7 VAPB VDAC1 VDAC2 VDAC3 VDR VEPH1 VEZF1 VEZT VHL VIPR1 VMA22 VPS11 VPS18 VPS33B VPS37B VPS37C VPS4A VRK2 WASHC5 WDR1 WDR3 WDR37 WDR6 WDR82 WDR91 WHR1 WIPF1 WIPI2 WIZ WNK4 WNT1 WNT10A WNT6 WNT7A WRN WTAP XPC XPNPEP1 XPO6 XRN2 YARS1 YBX1 YIPF5 YJU2B YTHDC1 YTHDF1 YWHAB YWHAQ ZAP70 ZBED1 ZBTB10 ZBTB22 ZBTB3 ZBTB4 ZBTB44 ZBTB45 ZC3H8 ZC3HC1 ZCCHC10 ZCCHC14 ZCCHC17 ZCCHC9 ZCWPW1 ZDHHC18 ZDHHC20 ZDHHC5 ZDHHC7 ZFP36L2 ZFPM1 ZFYVE26 ZFYVE27 ZFYVE9 ZHX2 ZIK1 ZKSCAN3 ZKSCAN4 ZKSCAN5 ZMYM2 ZNF10 ZNF100 ZNF117 ZNF133 ZNF134 ZNF135 ZNF140 ZNF148 ZNF155 ZNF165 ZNF175 ZNF180 ZNF181 ZNF200 ZNF212 ZNF222 ZNF230 ZNF24 ZNF263 ZNF266 ZNF268 ZNF274 ZNF276 ZNF280B ZNF283 ZNF3 ZNF300 ZNF324 ZNF331 ZNF362 ZNF383 ZNF394 ZNF395 ZNF398 ZNF419 ZNF430 ZNF45 ZNF461 ZNF480 ZNF492 ZNF502 ZNF506 ZNF512B ZNF540 ZNF549 ZNF555 ZNF565 ZNF571 ZNF573 ZNF579 ZNF585B ZNF609 ZNF629 ZNF646 ZNF672 ZNF680 ZNF689 ZNF704 ZNF707 ZNF747 ZNF773 ZNF777 ZNF780B ZNF786 ZNF84
Column: pone.0247713.s003.xlsx-DCLs-Unnamed_1

Genes (89): ABCA1 ADA AQP1 ARF1 ARHGAP12 ARIH2 BACH2 BBC3 BCL2L11 BMI1 BNIP3L CCND2 CCR7 CD38 CDKN1A CLTC CPNE3 CREBZF CXCR6 DDR1 DNPEP E2F3 ELAVL1 ETS1 FBXO31 FGF9 FOS FZD6 GEMIN4 GNAI1 GRB10 HCN2 HCN4 HDAC7 HIF1A HIPK1 HIPK3 HK2 IGF1R IRAK1 JAK1 JUNB KIT KRAS MAP2K1 MAPK14 MAPK8 MCL1 MFN2 MMD MMP9 MTOR NCOA3 NFE2L2 NFKB1 NPAT NRIP1 NUP214 OSBPL8 PDCD4 PDE4D PIK3CD PLAG1 PRKAB1 PTPRO RAF1 RALA RB1CC1 RUNX2 SETD2 SIRT1 SMAD2 SREBF1 SREBF2 STAT3 STAT5A STAT6 STMN1 TCEAL1 TGFBR2 THBS4 TRIM8 TRPS1 USP14 VDAC1 WNT1 ZBTB4 ZFYVE9 ZNRF3
Column: pone.0247713.s003.xlsx-DCGs-Unnamed_0; pone.0247713.s003.xlsx-miRNA-DCGs-Unnamed_1

Paper: PMC7906381 (part 2 of 2)
